Paper: PMC10178622
Source: Rummagene, which extracts columns of genes from supplementary tables. Genes are given as human symbols even where the study used another organism, and not in the table's order.

Column: diagnostics-13-01598.nxml--EEG
Caption: a large variability, so their mean values were not statistically different between the groups (**Table 5**)  P300 component amplitude (µV) of ERPs in hypertensive individuals with different leading domains of cognitive impairment (Me (25p;75p)) aF3F4C3C4P3P4F7F8T3T4FzCzPz
Genes (8): C3 C4A CD4 F3 F7 F8 SLC10A4 SLC25A5
